Source: Rummagene, which extracts columns of genes from supplementary tables. Genes are given as human symbols even where the study used another organism, and not in the table's order.

Genes (193): A2ML1, ABCA12, ABCG1, ADAM19, ADAMTS15, ADM2, AGER, AGO2, AGR2, ALDH3A1, APLN, ARHGEF25, ARMH4, ASPNAT, ASPRV1, ATP12A, BIRC3, BMP6, BTN3A3, C6orf15, CALML5, CAPN12, CARD18, CCN2, CCNA1, CDH2, CDKN2B, CDSN, CLEC11A, CLSTN2, CLU, CPEB2, CRACDL, CREG2, CRYAB, CST6, CTSK, CXCR1, CYP1B1, CYP24A1, DDN, DEFB103B, DEPP1, DPP4, DSC2, DSG1, DUSP10, ECM2, EFR3B, EGR3, ELF3, EPHX3, FAM151B, FAT4, FBXO32, FLG, FLG2, FOS, FSD1, FTH1, FTL, FUZ, GAS7, GCNA, GDA, GPRC5A, GPRC5B, GPX2, H1-2, H2AC19, H2AC8, H2BC5, H4C8, HBB, HCAR2, HCAR3, HES7, HMOX1, HSD11B1L, HSPB8, ICAM1, IFITM10, IGFL1, IL33, INHBA, INS, ITGB6, ITGB8, KLK12, KLK13, KLK6, KLK7, KPRP, KRT1, KRT13, KRT23, KRT76, KRT80, KRTDAP, LCE1A, LCE3D, LCE3E, LCN2, LEPR, LIMS3, LNPEP, LPCAT2, MAB21L4, MAFB, MATN3, MGAT4A, MMP9, MYCN, MYH14, NBEAL1, NCCRP1, NEDD9, NFATC4, NLRP10, NOS3, NUAK1, NYAP1, OVOL1, PADI1, PANX2, PARD6B, PCDH1, PCDHGB7, PGLYRP4, PIK3IP1, PLD1, PODXL, POTEJ, PRDM1, PTPRJ, PTPRR, REEP2, RGPD2, RGPD5, ROBO4, RPTN, RRAGD, S100P, SBSN, SCNN1B, SDCBP2, SECTM1, SEMA4G, SERPINE2, SHISA2, SLC2A12, SLC46A3, SLC5A1, SLC6A14, SLC7A11, SLC9A2, SLITRK6, SMN1, SMPD3, SORBS2, SPINK5, SPINK7, SPNS2, SPRR2A, SPRR2D, SRCAP, SRMS, SULT1B1, SV2A, SYT8, TCEAL7, TCN1, TCP11L2, TLR5, TM4SF19, TMPRSS11E, TMPRSS11F, TMPRSS13, TNNI2, TP53INP2, TRIM46, TRIM6-TRIM34, UBA7, UBE2S, VIPR1, WFDC12, WNT5A, WNT9A, ZNF20, ZNF460, ZNF750, ZP4, ZSWIM4
Column: 41389_2025_576_MOESM2_ESM.xlsx-Progenitor_SRCAP-1879-Gene

Genes (1634): AADACL2, AASDH, ABCA1, ABCA12, ABCC1, ABCG1, ABCG4, ABHD10, ABHD12B, ABL2, ABRAXAS1, ACAD8, ACCS, ACE2, ACER2, ACKR4, ACP7, ACSBG1, ACSM3, ACTR10, ACTRT3, ACVR2B, ADAMTS1, ADAP2, ADARB1, ADAT3, ADCY1, ADCY9, ADGRG1, ADH7, ADM, AFAP1, AFDN, AFF1, AFF4, AGAP1, AGO2, AGR2, AJAP1, AKAP19, AKR1C1, AKR1C2, ALDH1A1, ALG14, ALG6, ALG8, ALKBH8, ALOXE3, ALPP, AMACR, AMIGO2, AMPD2, AMZ1, ANKFN1, ANKMY2, ANKRA2, ANKRD1, ANKRD13B, ANKRD29, ANKRD33B, ANOS1, ANPEP, ANXA9, AP5M1, APOBEC3A, APOBEC3G, APOO, APPL2, AQP5, ARAP3, ARC, ARG1, ARG2, ARHGAP21, ARHGAP23, ARHGAP24, ARHGAP28, ARHGAP30, ARHGAP32, ARHGAP39, ARHGEF1, ARHGEF18, ARID3A, ARID3B, ARID5A, ARID5B, ARK2C, ARL11, ARL14, ARL14EP, ARL4C, ARL6IP5, ARMCX5, ARNT2, ARRDC3, ARV1, ASAH2B, ASB9, ASH1L, ASNS, ASPRV1, ASTN1, ASXL1, ATF3, ATG10, ATG2A, ATG4C, ATG9B, ATN1, ATP11A, ATP12A, ATP23, ATP2A2, ATP2C2, ATP5MC1, ATP5PF, ATP6V1C2, ATP6V1G2, ATPAF1, ATPSCKMT, ATRAID, ATXN2L, ATXN7, AUTS2, AVL9, AVPI1, AZGP1, B2M, B9D1, BACH2, BATF2, BAZ2A, BBOF1, BBOX1, BBS10, BBS4, BCAR1, BCAR3, BCHE, BCL2L10, BCL6, BCO2, BCR, BDH2, BEND3, BEND6, BHLHE40, BICC1, BICD1, BICRA, BLOC1S2, BMAL1, BMP2, BNC1, BOLA3, BORCS7, BPIFC, BPNT1, BRD1, BRD4, BRPF1, BRPF3, BSCL2, BST1, BST2, BTBD3, BTBD8, BTN3A2, C11orf96, C12orf60, C14orf119, C15orf62, C17orf58, C1orf53, C2CD2L, C2CD3, C4orf33, C5orf46, C7orf25, C8orf48, CA3, CACHD1, CAD, CALCRL, CALML3, CAMK1D, CAPS2, CARD10, CARD16, CARF, CASKIN2, CASP1, CASTOR2, CASZ1, CATSPERT, CBFA2T2, CBL, CBLB, CBR4, CCDC121, CCDC125, CCDC13, CCDC66, CCDC90B, CCDC93, CCK, CCL20, CCL22, CCN2, CCT6B, CD177, CD55, CD58, CDC25B, CDC25C, CDH4, CDK1, CDK14, CDKL2, CDKN3, CDSN, CDYL, CEACAM6, CENPQ, CEP112, CEP15, CEP70, CETN3, CFAP300, CFAP418, CFAP45, CFAP70, CFB, CGN, CGNL1, CHAC1, CHADL, CHAF1A, CHI3L2, CHIC1, CHST2, CHURC1, CIAO2A, CIC, CISD1, CIT, CITED2, CKLF, CLCA2, CLCA4, CLCN5, CLCN6, CLDN8, CLHC1, CLIC2, CLIP2, CLN5, CLN8, CLYBL, CMIP, CMPK2, CMYA5, CNFN, CNNM1, CNOT3, CNST, COBLL1, COG6, COL12A1, COL21A1, COMMD3, COMMD8, COQ2, COQ5, COX14, COX20, COX7A1, CPA4, CPA6, CPE, CPEB3, CPEB4, CRADD, CRAMP1, CRCT1, CREB3L4, CREBBP, CREBRF, CRISPLD1, CRKL, CRPPA, CRY1, CRYAB, CRYZ, CRYZL1, CSGALNACT2, CSRNP1, CSRNP3, CTAGE8, CTDSP2, CTH, CTSA, CTSO, CUZD1, CWC15, CXCL10, CXCL11, CXCL14, CXCL17, CXCL5, CXXC1, CYBA, CYP26B1, CYP2W1, CYP3A5, CYP4F12, CYTH3, DACT2, DAGLB, DAPK1, DBP, DBT, DCAF13, DCLRE1A, DDI2, DDIT3, DDX60, DECR1, DEFB1, DEMA1, DEPP1, DGKD, DGKE, DIAPH1, DIAPH3, DIO2, DLC1, DLD, DLG2, DLG5, DLGAP4, DLGAP5, DLL1, DLX2, DLX5, DMAC1, DNAAF10, DNAAF11, DNAH11, DNAI3, DNAI4, DNAJB4, DNAJC15, DNAJC19, DNAJC6, DNASE1L2, DNM1, DNMBP, DNMT1, DOCK4, DOCK5, DOCK8, DOK7, DOT1L, DRC8, DRC9, DSEL, DUSP1, DUSP10, DUSP19, DUSP2, DUSP5, DUSP8, DYNC1I2, DYNC2LI1, DYNLT1, DYNLT3, DYRK4, DZIP3, E2F7, EAF1, EAPP, ECM1, ECM2, EDA2R, EDEM1, EEF1A2, EEIG1, EFCAB11, EFCAB7, EFHC1, EFHC2, EGFL6, EGFR, EGR1, EGR3, EHD2, EID1, EID3, EIF2B3, EIF4G1, ELAC1, ELF4, ELMOD1, ELMOD2, ELP6, ENDOU, ENO2, ENPP4, ENPP5, ENTPD3, EP300, EPAS1, EPB41L3, EPG5, EPGN, EPHA2, EPHA3, EPHB3, EPN3, EPOP, EPS8, EPSTI1, ERAP2, ERCC8, EREG, ERH, ERI2, ERMARD, ERN1, ERP27, ERRFI1, ERV3-1, ERVMER34-1, ESD, ESYT3, ETFRF1, ETS1, ETS2, ETV7, EVC2, EXOSC1, EXPH5, EXT1, EXTL2, F2R, F8, FAABTP, FAAH2, FABP5, FADS3, FAIM, FAM110B, FAM114A2, FAM20C, FAM216A, FAM227B, FAM228B, FAM229B, FAM25G, FAM43B, FANCL, FAS, FASTKD1, FAT4, FBN2, FBRS, FBRSL1, FBXO22, FBXO4, FCHSD1, FERRY3, FGD1, FGD2, FGFR4, FHIP1A, FIBIN, FICD, FIGN, FIS1, FKBP15, FKBP3, FLCN, FLG, FLII, FLNC, FLRT2, FMO4, FNIP2, FOLR3, FOSB, FOSL1, FOXJ2, FOXJ3, FOXK1, FOXM1, FOXN3, FOXO3, FOXP4, FPGT, FRAT1, FRAT2, FRK, FRMPD1, FST, FUNDC1, FUOM, FZD10, FZD7, GABRE, GADD45B, GAL3ST1, GAN, GAREM1, GARRE1, GAS7, GASK1B, GATAD2B, GBA1, GBA2, GBP2, GBP3, GBP6, GCA, GCHFR, GCOM1, GCSAM, GDAP1, GEM, GEMIN4, GEMIN5, GEMIN6, GET1, GGCT, GIN1, GIT1, GJC1, GKN1, GLB1L2, GLB1L3, GLI3, GLIPR1, GLIPR2, GLIS2, GLMN, GLRX, GNE, GNPDA2, GOLGA6L10, GOLGA7, GOLGA8R, GPAT3, GPHRB, GPNMB, GPR137C, GPR176, GPR75-ASB3, GPSM1, GPX7, GRAMD1A, GRB7, GREM1, GRHL3, GSAP, GSDMA, GSE1, GSTM3, GSTO2, GTF2H3, GTF2H5, GTF2IRD1, GTPBP1, GULP1, H1-0, H1-10, H1-2, H2AC25, H2AC8, H2BC21, H4C8, HACD4, HAL, HAUS1, HBEGF, HCFC1, HDAC9, HDDC2, HEATR3, HECA, HECTD1, HECTD4, HELZ, HEMK2, HENMT1, HERC6, HIBCH, HIGD1A, HIKESHI, HIP1, HIVEP1, HIVEP2, HK1, HK2, HLTF, HMGN5, HMMR, HMOX1, HNMT, HPGD, HS3ST2, HSD11B2, HSD17B11, HSD17B2, HSPA1A, HSPA6, HSPB3, HSPB8, HSPE1, HSPE1-MOB4, HSPH1, HUWE1, HYKK, ICA1L, IFI27, IFI44, IFI44L, IFI6, IFIT1, IFIT2, IFIT3, IFIT5, IFNK, IFT70A, IFT74, IFT80, IFT88, IFTAP, IGF1R, IGF2, IGF2R, IGFL1, IGFL2, IGSF9, IL11RA, IL32, IL33, IL33R, IL36R, IL6R, ILDR1, ILRUN, INPP5B, INSIG1, INSR, INSYN2B, IQCJ-SCHIP1, IQSEC1, IRAK1BP1, IRAK2, IRS2, ISG15, ISM1, ISYNA1, ITGA5, ITGA6, ITGB3BP, ITPR3, ITSN2, IVNS1ABP, JMY, JPH1, KANK1, KATNAL2, KBTBD3, KCNE1, KCNJ5, KCNK1, KCNK15, KCNMB4, KCNQ5, KCTD4, KDM2A, KDM5C, KDM6B, KDM7A, KIAA0825, KIAA1549, KIAA1586, KIF17, KIF1B, KIF26A, KIF26B, KIF3C, KIRREL1, KIZ, KLF11, KLF3, KLF4, KLF7, KLHDC9, KLHL20, KLHL21, KLHL24, KLHL29, KLK6, KLK9, KLRG2, KMT2A, KMT2B, KMT2C, KMT2D, KPLCE, KPRP, KRCC1, KRT13, KRT18, KRT222, KRT33B, KRT37, KRT6C, KRT75, KRT78, KRT80, KRTAP19-1, KYNU, L1TD1, LACC1, LAMA1, LAMP3, LARGE1, LARP1, LARP4B, LARP7, LATS2, LBH, LCE1A, LCE1B, LCE1C, LCE1D, LCE1E, LCE1F, LCE2A, LCE2B, LCE2C, LCE2D, LCE3A, LCE3C, LCE3D, LCE3E, LCE5A, LCE6A, LCOR, LDAH, LGI2, LIAS, LIMS3, LIN54, LIPA, LIPE, LIPM, LMO2, LMTK2, LNX1, LPAR6, LPIN1, LPIN2, LRG1, LRIG1, LRP1, LRP8, LRRC34, LRRC40, LRRCC1, LRRIQ1, LRRIQ3, LRRK2, LSM3, LSM5, LSMEM1, LSP1, LUZP1, LVRN, LXN, LY6G6C, LYPLAL1, LYRM7, LYRM9, LZTS1, MAB21L1, MAB21L3, MADD, MAFF, MAFG, MAFK, MAGED4B, MAGEH1, MAGOHB, MAMDC2, MANBA, MAP1LC3A, MAP1LC3B, MAP1S, MAP2K3, MAP2K6, MAP3K8, MAP3K9, MAP9, MAPDA, MAPK11, MAPKBP1, MARCHF3, MARCHF7, MARK4, MBD1, MBD6, MBP, MCEE, MCHR1, MCMDC2, MDC1, MDH1, MDH1B, MDP1, ME3, MED13, MED13L, MED7, MEF2B, MEF2D, MEGF6, MET, METTL18, METTL5, MEX3A, MEX3B, MGAT5, MGST2, MIA, MICAL2, MICOS10, MICU1, MID1, MIDEAS, MIEF2, MINAR1, MISO1, MITF, MIX23, MKI67, MMAA, MME, MMP1, MMP10, MMP28, MMP3, MMP7, MNT, MOAP1, MPRIP, MPZL3, MRAP2, MRPL1, MRPL13, MRPL20, MRPL30, MRPL35, MRPL40, MRPS11, MRPS21, MRPS23, MRPS28, MRPS33, MRPS6, MRTFA, MSANTD3-TMEFF1, MSL3B, MSRB2, MTCL2, MTERF1, MTERF2, MTMR10, MTMR3, MTRES1, MUC16, MUCL1, MX2, MXD1, MYADM, MYCBP, MYCT1, MYO10, MYO9B, NACAD, NAP1L2, NAP1L5, NAT1, NAV1, NBPF10, NCAPD2, NCF2, NCOA1, NCOA3, NCOA6, NCOR2, NCR3LG1, NDC80, NDRG4, NDUFA7, NDUFAF2, NDUFAF8, NDUFB3, NDUFS5, NEDD4L, NEFL, NEFM, NEU1, NFAT5, NFATC1, NFIC, NFIL3, NFKBIA, NHLH2, NHLRC3, NHSL1, NID2, NIPAL4, NIPSNAP3A, NIT2, NKAPL, NKX1-2, NLRP10, NMB, NME1, NME5, NMI, NMRK1, NMT2, NMU, NOTCH1, NOTCH2, NOXA1, NPAS1, NPC1, NPIPA1, NPIPB3, NPIPB4, NPIPB5, NPIPB9, NPL, NPR2, NR1D1, NR1D2, NR4A1, NR4A3, NRP2, NSD2, NSL1, NSUN3, NSUN7, NT5DC3, NTSR1, NUDT12, NUDT7, NUP37, NUP42, NUP50, NUPR1, NWD2, NXF1, OMA1, OPHN1, OPRL1, ORC1, ORC3, OSBP2, OSBPL1A, OSGIN1, OSMR, OST4, OTUD1, OTUD7B, OVCH2, OVOL1, OXSM, P2RY14, PABPC4L, PACS1, PAK2, PALD1, PALM2AKAP2, PAMR1, PARD6B, PARP14, PARP6, PARP9, PATL1, PAX8, PBK, PBLD, PCDH7, PCOLCE2, PCTP, PDPR, PDZD11, PDZD2, PEG10, PELI1, PER1, PEX1, PEX11B, PEX11G, PEX2, PEX3, PEX7, PFKFB2, PFKFB3, PGBD5, PGF, PHACTR4, PHETA1, PHEX, PHF13, PHLDA1, PHLPP1, PHLPP2, PHYH, PI4K2A, PIERCE2, PIEZO1, PIGB, PIGK, PIGP, PIH1D2, PIK3C2B, PIK3C2G, PIK3CD, PIM1, PIN4, PIP5K1A, PITX1, PKD1L2, PKMYT1, PKP2, PLA2G2F, PLA2G4B, PLA2G7, PLAAT2, PLAC1, PLAC8, PLAGL2, PLCXD1, PLCXD2, PLD6, PLEKHA7, PLEKHF1, PLEKHM1, PLEKHM2, PLEKHM3, PLEKHO1, PLGRKT, PLIN2, PLK3, PLPPR5, PLS1, PLXDC2, PLXNA2, PMEL, PMFBP1, PNPLA2, PNPLA3, PNRC1, POC5, POGLUT1, POLE, POLE2, POLR3GL, POM121, POM121C, PON2, PON3, POP5, POPDC3, POSTN, POT1, POU2F1, POU5F1B, PPA2, PPARA, PPARD, PPIC, PPIF, PPM1N, PPP1R15A, PPP1R15B, PPP1R18, PPP1R3C, PPP2R2D, PPRC1, PPWD1, PRB2, PRDM1, PRDX3, PRKDC, PRKG2, PRMT9, PRR9, PRRC2A, PRRX2, PRSS8, PSCA, PSG1, PSG2, PSG4, PSG5, PSG6, PSG7, PSG9, PSMA3, PSMA4, PSME2, PTCD2, PTCH1, PTGER3, PTGS2, PTP4A1, PTPN14, PTPN20, PTPN22, PTPN23, PTPN5, PTPRE, PTPRG, PUS7L, PXDNL, QKI, QSOX1, R3HCC1L, RAB11FIP1, RAB11FIP5, RAB7A, RAD17, RAD51AP1, RAD51C, RAD54B, RAD54L, RADX, RAF1, RALGDS, RANBP17, RANBP6, RAPGEF1, RAPH1, RARS1, RARS2, RASA4B, RASAL2, RASD2, RASGEF1B, RASSF5, RAVER1, RBBP6, RBKS, RBM43, RBM45, RDH13, REEP2, REL, RELT, REM2, RETREG1, RFESD, RFX1, RFX2, RGMA, RGPD8, RGS5, RHBDD2, RHBG, RHPN1, RIDA, RIGI, RINT1, RIOK2, RIPOR2, RMDN1, RMDN2, RMND5A, RNASE7, RND1, RNF141, RNF169, RNF222, RNF223, RNF225, RNF39, RNF44, RNFT1, RNLS, ROR2, RORA, RPF1, RPL26L1, RPP40, RPRD2, RPS27L, RRM2B, RUNX1, RUSC2, RWDD2B, RWDD3, S100A12, S100A6, S100A7, S100A8, S100A9, S100P, SAA2, SAFB, SALL4, SAMD13, SAMD4B, SAMD9, SAMD9L, SASH1, SATB2, SAXO6, SBK1, SBSN, SCAF4, SCCPDH, SCFD1, SCN2B, SCNN1B, SCNN1D, SCNN1G, SCO1, SCRN3, SDHAF3, SDHAF4, SDSL, SEC11C, SEC14L1, SEC16A, SEC22A, SELENOP, SEMA5A, SEMA6A, SEMA7A, SENP8, SEPSECS, SEPTIN1, SEPTIN3, SERHL2, SERINC5, SERPINA3, SERPINB5, SERTAD2, SESN1, SESN2, SETD1A, SETD1B, SETD2, SETD9, SF1, SF3A1, SF3A2, SGF29, SGK1, SGO2, SH2B2, SH2D5, SH3BGRL, SH3GL3, SH3PXD2A, SH3PXD2B, SHANK2, SHB, SHLD1, SIAE, SIAH2, SIK2, SIK3, SIN3A, SIPA1L1, SIRT1, SKI, SKIC8, SLC10A6, SLC12A7, SLC16A14, SLC18A3, SLC20A1, SLC20A2, SLC25A12, SLC25A20, SLC25A25, SLC27A2, SLC2A14, SLC2A3, SLC30A9, SLC31A1, SLC38A2, SLC38A6, SLC38A9, SLC39A8, SLC43A3, SLC46A2, SLC46A3, SLC5A3, SLC66A3, SLC6A6, SLC6A8, SLC6A9, SLC7A1, SLC7A11, SLC7A2, SLC9A1, SLCO4A1, SLFN12, SLIRP, SMAD7, SMCR8, SMIM10L2A, SMIM11, SMIM19, SMIM30, SMIM8, SMPD1, SMPD3, SNRPE, SNRPG, SNX10, SNX27, SNX4, SOD1, SOD3, SP2, SPA17, SPATA13, SPECC1, SPEF2, SPEN, SPIN4, SPINK1, SPINK6, SPINT1, SPIRE1, SPNS2, SPOCK1, SPRR2A, SPRR4, SPRY4, SQSTM1, SRCAP, SRD5A3, SRGAP3, SRP14, SRPRB, SRRM2, SRSF4, SSH1, SSH2, STAT4, STC2, STEAP1, STEAP1B, STIMATE-MUSTN1, STK10, STK24, STK40, STMN3, STS, STX19, STXBP1, STXBP6, SUGCT, SUN3, SUSD6, SV2A, SYNC, SYNDIG1L, SYNE1, SYNE2, SYNJ2, SYNRG, SYTL5, TACC1, TACC2, TAF3, TAF9, TAF9B, TAFA2, TANC2, TAPBPL, TATDN3, TBC1D10B, TBC1D19, TBC1D32, TBC1D3C, TBC1D3F, TBC1D9, TBCEL, TBX19, TCEAL1, TCEAL7, TCHHL1, TCN1, TCOF1, TCP11L2, TEAD1, TEAD4, TEFM, TENM2, TENM3, TENT4A, TESK2, TET3, TEX9, TFE3, TGFBR3, TGM3, THEM4, THSD4, THY1, TIAM1, TICAM1, TIMM8B, TIMP2, TJAP1, TLCD2, TLR2, TLR3, TLR5, TMBIM4, TMCC1, TMEM126A, TMEM128, TMEM138, TMEM143, TMEM144, TMEM14A, TMEM17, TMEM216, TMEM221, TMEM236, TMEM255A, TMEM258, TMEM267, TMEM35B, TMEM38A, TMEM61, TMEM74B, TMEM86A, TMEM9B, TMPRSS11A, TMSB15B, TNFAIP3, TNFAIP6, TNFSF10, TNFSF9, TNK2, TNNC1, TNRC18, TNRC6C, TOB1, TOMM40L, TOMM5, TOP1, TP53AIP1, TP53BP2, TP53INP2, TPRKB, TRAM1L1, TREM2, TREX2, TRIB1, TRIB3, TRIM21, TRIM22, TRIM6-TRIM34, TRPC1, TRPV3, TRPV4, TRRAP, TRUB1, TSC1, TSC22D2, TSGA10, TSHZ2, TSHZ3, TSNAX, TSPAN1, TSPAN33, TTBK2, TTC12, TTC14, TTPAL, TUBA1A, TULP4, TVP23C, TXNDC17, TXNDC9, TYMP, TYRP1, UBE2R2, UBE4B, UBQLN2, UBR4, UBXN8, UGT1A7, ULBP1, ULK1, UQCC2, UQCRQ, USP18, USP2, USP36, USP38, UVSSA, VASN, VAV3, VEGFA, VEGFC, VPS37B, VSIG10L, WASF1, WASHC3, WDFY3, WDR31, WDR5B, WDR83, WHAMM, WHRN, WIPF2, WLS, WNK2, WWC2, XAF1, XK, XKRX, XYLT1, YARS1, YOD1, YPEL4, YY1AP1, ZBED6, ZBED8, ZBTB16, ZBTB38, ZBTB42, ZBTB43, ZBTB7C, ZCCHC14, ZCCHC17, ZCCHC2, ZCWPW1, ZCWPW2, ZDHHC7, ZFP14, ZFP2, ZFP36, ZFPM1, ZFTA, ZG16B, ZHX2, ZNF112, ZNF114, ZNF14, ZNF142, ZNF181, ZNF212, ZNF214, ZNF224, ZNF230, ZNF235, ZNF239, ZNF275, ZNF285, ZNF287, ZNF30, ZNF302, ZNF311, ZNF317, ZNF318, ZNF32, ZNF334, ZNF335, ZNF365, ZNF415, ZNF429, ZNF43, ZNF441, ZNF460, ZNF480, ZNF487, ZNF502, ZNF503, ZNF525, ZNF527, ZNF559, ZNF563, ZNF565, ZNF572, ZNF579, ZNF594, ZNF596, ZNF609, ZNF626, ZNF628, ZNF653, ZNF658, ZNF665, ZNF681, ZNF682, ZNF684, ZNF701, ZNF705D, ZNF75A, ZNF780B, ZNF813, ZNF816, ZNF841, ZNF879, ZNF883, ZNF888, ZNRF1, ZPLD1, ZRANB1, ZSCAN16, ZSCAN26, ZSWIM4, ZUP1, ZWILCH, ZYX
Column: 41389_2025_576_MOESM3_ESM.xlsx-Differentiated_SRCAP-1879-Gene

Genes (15): ANAPC10, CDK1, FLG, ITGA4, ITGA5, ITGAV, LCE1A, LCE2D, MKI67, MMP2, MMP9, ORC3, PCNA, POLD1, SPRR2G
Column: 41389_2025_576_MOESM4_ESM.xlsx-Sheet1-Gene

Paper: PMC12381255
